Source: Rummagene, which extracts columns of genes from supplementary tables. Genes are given as human symbols even where the study used another organism, and not in the table's order.

Genes (87): ACP4 ACSL6 ADAMTS13 ADCYAP1R1 ADGRL3 ADSS1 AHDC1 AMER3 ATP2B2 ATP6V1G2 AVPR1B BCAN BRINP3 C11orf87 C2orf80 CA10 CADM2 CAMK2B CDH10 CDH12 CLVS1 CNTN1 CRB1 CSMD3 DACH2 DNAH3 ELAVL4 EVC2 FGF22 GABRB1 GALNT13 GALR3 GAP43 GPR17 GPR85 GRIA4 GRM5 IL12RB1 KCND2 KCNIP1 KRTAP10-11 LHFPL3 LRRC4C LRRTM2 LRRTM4 MAP4 MCF2L2 MYOZ3 MYT1 NAALAD2 NCAM1 NCAM2 NCAN NDUFA10 NLGN1 NRCAM NRSN1 NUP214 NXPH1 OLFM3 OLIG2 OMG OPCML OR13C4 OR2L13 PCDH9 PHYHIPL PIEZO2 PLPPR5 PRDM12 RIT2 RTP5 SGSM1 SH3GL2 SLC17A6 SLC24A2 SLC29A2 SLITRK1 SLITRK2 SNAP91 SORCS3 SPAG11A SPOCK3 STMN4 SUN5 TNR ZNF135
Column: 41398_2018_258_MOESM7_ESM.xlsx-Sheet1-Unnamed_1
Caption: Supplemental Figure S2

Genes (365): ABCA10 ABCA5 ABCB11 ABCC8 ABCF1 ABHD3 ABLIM3 ACAD9 ACOT7 ACOXL ADAMTS12 ADAMTS17 ADAMTSL1 ADGRL3 AGBL4 AHR AK7 ALDH1A2 ALPK1 ANK2 ANO10 AQP7 ATAT1 ATP11A ATP13A4 ATP2B2 BACE2 BCL11B BRD10 BRINP2 BTN2A1 C5orf47 C6orf58 C8orf34 CA10 CACNB2 CACNG3 CADM1 CADM2 CAMTA1 CARD11 CARMIL1 CCSER2 CD4 CDC14B CDC25C CDC50A CDH13 CDH2 CDH20 CDH26 CDH9 CDHR1 CEACAM21 CEP152 CFAP92 CFAP95 CHL1 CHRNB3 CIAO2A CIROZ CIT CLRN3 CNIH4 CNTN1 CNTN4 CNTN6 CNTNAP2 COBLL1 COL22A1 COL25A1 COQ5 CPB2 CPED1 CPS1 CRHR1 CSMD1 CSNK1G3 CWC22 CYRIB DAO DAPK2 DDC DENND6B DIAPH3 DLC1 DLGAP1 DLX5 DMAC1 DNAH11 DNASE1L3 DNM3 DRD3 DYNC1I1 EBAG9 EDARADD EFCAB12 EFCC1 EGFR EIF2AK1 ELAPOR1 ELAVL2 EML1 EMP2 ENTPD1 EPC2 EPHX2 ERC2 ERICH1 ESRRG ETV6 EYS FAM13B FAM20B FAT3 FLI1 FOXP1 FSTL5 FTO FUT9 GABBR2 GABRB1 GALNT13 GALNT17 GAS7 GINM1 GKAP1 GLRA3 GOPC GPR15LG GREM2 GRIA4 GRID1 GRID2 GRK5 GRM7 HBG2 HDAC4 HENMT1 HHIPL2 HOXA3 HPSE2 HRH1 HSPG2 ICAM2 IGSF9B INTS6 IQCN ITGA9 KANK1 KATNA1 KCNIP1 KCNK10 KCNMB2 KLHL29 KRABD1 L3MBTL3 LANCL2 LARS2 LATS1 LDB2 LHFPL3 LHPP LILRB4 LIPK LRIT2 LRP11 LSM14B LUZP2 LY9 LYPD6 MACC1 MACROD2 MAGI2 MAP2K6 MAP3K13 MARK4 MAST4 ME3 MGAM MRPS18B MRTFB MSR1 MSRB2 MUSK MVB12B MYB MYBPHL MYO16 MYO5B NAALADL2 NALCN NALF1 NAV2 NCALD NCEH1 NDUFAF2 NELL1 NFASC NGF NINJ2 NKAIN3 NOS1AP NR3C2 NSG2 NUDCD1 NUP210 NUP43 ODAD2 OR10A6 OSBP2 OTOP1 P3H2 PALD1 PARD3B PARM1 PCDH15 PCDHGA1 PCLO PCMT1 PCSK2 PHF14 PHGDH PIK3CB PKD2L2 PKHD1L1 PLA2G5 PLEKHH1 PLSCR1 PLXDC2 PLXNA2 PLXNB2 PLXNC1 POLR1B POU6F2 PPP1R10 PPP1R16B PRKCA PRKCI PRKCQ PRKN PROSER2 PRSS3 PRSS36 PSMD5 PTGES3L-AARSD1 PTPRD PTPRE PTPRG PTPRM RAB31 RABEP1 RAD51B RAF1 RALYL RARS1 RASA2 RASSF8 RBFOX1 REDIC1 RERE RFLNA RGR RNF150 ROBO2 ROR2 RORA RP1L1 RPL27 RSPO1 RUNDC1 RUNX1 RYR2 SAMD12 SAMD3 SCUBE1 SDK1 SEMA3A SENP6 SFSWAP SGCZ SGIP1 SGSM1 SIPA1L2 SLC15A4 SLC16A1 SLC16A9 SLC24A2 SLC24A3 SLC25A21 SLC8A1 SLC9A9 SMIM11 SMOC2 SMYD3 SNRK SNTG2 SNX1 SNX22 SNX31 SORCS1 SOX6 SOX7 SPESP1 SPOCK1 SPTA1 SS18L1 ST8SIA6 STARD9 STXBP6 SUGCT SULF2 SVIL SYBU SYNM SYT14 TAFA1 TARS1 TBC1D22A TBC1D5 TDO2 TENM2 TGFBR3 THEMIS THRB TLCD4 TLCD4-RWDD3 TM9SF4 TMEM132D TMEM229B TNKS TRERF1 TRHDE TRHR TRIM71 TRIO TRPM3 TSEN2 TUSC3 TXNRD3 UBAP2 UBE2R2 UBR5 ULK4 UMAD1 UNC45B UNC5D UVRAG VOPP1 VPS41 VSIG10 VWA8 WDFY2 WDFY3 WDR26 WFDC11 WIPF3 WSCD2 XXYLT1 ZFAT ZFYVE28 ZNF124 ZNF385D ZNF423 ZNF804B
Column: 41398_2018_258_MOESM6_ESM.xlsx-Sheet1-Unnamed_5
Caption: Supplemental Figure S1

Paper: PMC6172277
